Gene lists read by software from the paper's tables and supplementary files (Rummagene). Names were converted to human gene symbols, whatever the organism studied; row order is not kept.

Genes (9): CIC APC2 UCP1 SLC25A27 SLC25A11 SLC25A3 SLC25A10 UCP2 UCP3
Column: fphys-10-00470.nxml--Unnamed_0

Paper: PMC6524716
